Paper: PMC9635867
Source: Rummagene, which extracts columns of genes from supplementary tables. Genes are given as human symbols even where the study used another organism, and not in the table's order.

Column: ijo-61-6-05445.nxml--Regulators
Caption: gene regulation and cancer biology (64). The functions of m6A readers are summarized in **Table III**  Functions of m6A 'readers'YTH domain familyYTHDF1YTHDF2YTHDF3YTHDC1YTHDC2HNRNP familyHNRNPA2B1HNRNPC and HNRNPGIGF2BP1-3
Genes (6): HNRNPA2B1 YTHDC1 YTHDC2 YTHDF1 YTHDF2 YTHDF3
